Paper: PMC9532976
Gene lists read by software from the paper's tables and supplementary files (Rummagene). Names were converted to human gene symbols, whatever the organism studied; row order is not kept.

Column: fnut-09-976042.nxml--Gene
Caption: gene expression highly correlated in the colon were also significantly correlated in brain areas (**Table 7**)  List of pairs of genes for which their expression was highly correlated (r > 0.7; P < 0.05) within the intestine and the brainNameFFAR3FATP3SLC27A4IL1BRIRS2SOCS3MCT4TLR4GLUT1IRS1OCLNPDGFR
Genes (30): BDNF, CCKBR, CDH2, CLDN12, CLDN5, CSF1R, CTNNB1, CX3CL1, CYFIP2, FFAR2, FFAR3, FTO, GABBR1, GLP1R, GRIN2B, HTR1F, INSR, IRS1, LEPR, LRP1, LSR, MME, MOG, NPY, OCLN, RANBP9, SLC16A7, SLC27A4, TLR4, TPH2

Column: fnut-09-976042.nxml--Gene_1
Genes (7): CCKBR, CTNNB1, F11R, FFAR2, ICAM1, SLC2A1, TLR4

Column: fnut-09-976042.nxml--Intestine
Genes (10): FFAR3, IRS1, IRS2, OCLN, PDGFRB, SLC27A3, SLC27A4, SLC2A1, SOCS3, TLR4
